Paper: PMC7471282
Gene lists read by software from the paper's tables and supplementary files (Rummagene). Names were converted to human gene symbols, whatever the organism studied; row order is not kept.

Column: 41598_2020_70786_MOESM13_ESM.xlsx-DiseasedVsHealthy-TENOCYTE_A
Caption: composed of mostly M2 type macrophages and a minority of dendritic cells (Supplemental Figure **4A–C**)  Supplementary Table 4
Genes (263): TNXB, TNFAIP6, STAT6, COL3A1, ZNF672, FEM1B, ICAM1, TNNT2, HIF1AN, BGN, PRAP1, CYTIP, MRPL41, MT1A, COL15A1, LUM, COL6A1, CCL3, FILIP1L, PBRM1, C7, MAFF, MT1M, CXCL3, S100A10, TSC22D1, EFEMP1, RAB12, SERPINE2, MT-ND3, ARHGDIB, B4GALT1, ACAP1, DEFB1, BCAM, TCP1, ANGPTL2, RERGL, HSPA1B, PLN, DDIT4, TIMM50, ANXA3, STING1, GSN, PLXDC1, PLTP, CXCL8, CLEC2B, HAPLN1, RPS4Y1, ASF1A, MT1F, TPPP3, LAPTM5, SCRG1, CXCL1, DUSP4, CLEC12A, PTPN6, TPM2, PSMB5, FABP4, MFAP5, RNPS1, C1orf54, DST, CLDN11, CXCL14, FBP1, GPX3, CRABP2, RASD1, S100A9, TAF1B, MT-ND2, CCL21, RGS16, CXCL2, APOD, CTNNB1, GSTO1, HSPH1, SOD2, FBLN1, SCRN2, TIMP3, JUNB, TPM4, CCND1, HSP90AA1, PHLDA2, LOX, GREM2, HSPB1, POLR2I, SERPINF1, STC1, MMP1, RPS26, SPARC, CXCL6, ALDH1A1, HSPA6, ARL4A, CEP68, CACYBP, CAVIN2, IQGAP2, LPAR6, DCN, TLN1, DNAJA1, ARID5A, STMN1, FGL2, DDX17, MIF, RGS2, SOCS3, RECQL, FBLN2, PTX3, CD44, SPRY1, ADIRF, AEBP1, TFF3, NR4A1, CLU, KRT14, TMA16, MMP9, MT-ND1, BTG1, TGFBR2, PGAM2, NRP2, PTGDS, NQO1, LHFPL6, CRIP1, TAGLN, SLC6A6, FRMD6, NDEL1, KLF2, SRGN, PLAC9, FGF7, SGCA, MT1G, CCL4, RBX1, PLA2G2A, SFRP4, EIF4A3, CFD, HSPE1, S100A8, IGFBP5, PRG4, ANP32E, KRT18, CYTL1, CCL2, C19orf33, CXCL12, OAF, LIPA, GPNMB, PHLDA1, RCAN1, GOLIM4, CRIP2, SLC2A1, FCGR3A, NEDD9, FSCN1, THY1, NFKBIA, SLC2A3, DRAP1, DYRK2, CLEC11A, THBS4, ERGIC3, COTL1, PENK, INTS6, CCN2, TFPI2, SQSTM1, HSPA1A, DSTN, RAB9A, TXNIP, SFRP2, IQGAP1, AKR1C1, SERPINE1, TBC1D9, ECRG4, PTN, CHI3L1, FN1, COL1A2, AIP, MT2A, IFIT2, LGI4, MCL1, INSIG1, SELENOK, MT1E, THAP7, P4HTM, PLOD1, TREM1, TRAPPC2L, SMIM26, PYCR1, GZMH, PLAT, ACTA2, LYVE1, CREM, GEM, SELE, SELENOW, MIA, CFAP298, DNAJB1, HMOX1, NTRK2, PREPL, COMP, CCDC3, SNCG, CYP1B1, ANAPC16, ZFAND2A, MGP, NOP53, AQP1, CRLF1, RPS2, KRT19, MMRN1, GIMAP4, COXFA4, PGF, ENPP1, COL18A1, MT1X, TFPI, CD36, TNC, MYH11, PNRC1, SORBS2, COL4A2, RGCC
